Paper: PMC10809572
Source: Rummagene, which extracts columns of genes from supplementary tables. Genes are given as human symbols even where the study used another organism, and not in the table's order.

Column: 13287_2023_Article_3572.nxml-Table_1-Gene
Genes (5): FOXA2, GAPDH, MAFA, PDX1, SLC2A2
